Paper: PMC12209510
Gene lists read by software from the paper's tables and supplementary files (Rummagene). Names were converted to human gene symbols, whatever the organism studied; row order is not kept.

Column: JDI-16-1305-s001.docx-0-Nearest_Gene_s
Genes (85): ACYP2 ADCY3 ADCY9 ADH1B ANKRD13B APOBR AUTS2 BDNF BPTF BRAP BRINP3 BTRC C2CD4A CACNB2 CAST CBLN4 CBX4 CCK CDC123 CDKAL1 CEP120 DCC DZANK1 FAIM2 FANCL FOXO3 FTO GAPVD1 GIPR GNPDA2 GON4L GP2 GPR26 HERC4 HHEX HLA-A HLA-DRB1 HMGA1 HNF4G HNRNPLL IGF2BP2 JADE2 KCNH8 KCNQ1 LRP1B MC4R MEF2C METTL15 NBAS NID2 NUTM2F OLFM4 OR2J2 PEPD PLCL1 POC5 PRKD3 PRR20A PSMC3 PTPRG RASA2 RGS17 RIT2 RPP21 SEC16B SERPINC1 SINHCAF SLX4 SND1 STAB1 STK33 STK39 TCF7L2 TFAP2B TLE3 TMEM18 TNRC6B UBE2E3 UNC79 VGLL2 WDR11 YTHDF3 ZC3H4 ZNF608 ZNF800
